Source: Rummagene, which extracts columns of genes from supplementary tables. Genes are given as human symbols even where the study used another organism, and not in the table's order.

Genes (5): METTL3, TRIM29, NLRP3, YTHDF1, GAPDH
Column: IRNF_A_2497492_SM8559.docx-0-Gene_Name

Paper: PMC12054578
